Gene lists read by software from the paper's tables and supplementary files (Rummagene). Names were converted to human gene symbols, whatever the organism studied; row order is not kept.

Genes (6): EOMES, TNFRSF13B, IRF8, BTNL2, ACOXL, TSPAN32
Column: hmg-2020-am-00763_waller_stables_ddab066.xlsx-STable_II-Unnamed_5; hmg-2020-am-00763_waller_stables_ddab066.xlsx-STable_III-Supplemental_Table_III_Rare_and_deleterious_variants_in_the_six_target_genes_by_amino_acid_change
Caption: carried at least one of the 39 rare risk variants in the six genes (**Supplementary Material, Table S1**)  Click here for additional data file

Paper: PMC8188404
